Source: Rummagene, which extracts columns of genes from supplementary tables. Genes are given as human symbols even where the study used another organism, and not in the table's order.

Genes (241): RASEF CCDC59 PCDHB15 FOXJ3 PPP6R3 ETV5 PTPRC ST8SIA4 MROH9 NLGN1 MCTP1 CDCP1 BAG2 GLT1D1 MYO18B ARF6 EPHB1 CHST9 FOXA1 DTHD1 KIF15 SCAPER SEMA6D NBAS HMG20A DPY19L4 XPNPEP1 MDH1B SOX11 CDH8 PCF11 LRP1B PTPRO ATP13A3 TUBB2B POU5F2 CD101 FYB2 ABHD17B SUSD1 ENTREP1 PTHLH NRSN1 ZNF782 TLE4 ARRDC4 ZNF804A ZBBX C4orf33 NCEH1 TASOR2 MIS12 CLCA4 EYS PRMT6 ARAP2 RIOX2 VRK2 NLRP5 GLI2 AS3MT IFT57 CCT6B SLC4A10 ANXA1 NEXN SI ISOC1 SPATA31D1 NEO1 ISL1 FSIP2 TMEM117 VPS41 NSMCE3 KHDRBS2 FNDC3B REC114 OR2K2 DYNC2LI1 LSAMP COLEC10 CFAP144 NELL2 PTCHD4 HECTD1 ACER3 DPYD AGBL4 MGST2 HAO1 RNLS FOXG1 ZNF569 CCDC179 ROBO1 SYT9 KIAA0319L HSF5 MEF2C NRXN1 PEX5L CPNE4 SOX5 KCNT2 SLC2A2 ASB3 TTN CHRM5 BTAF1 DLG1 DCAF4L2 ANKRD30A LRRIQ3 BAZ2B IDH2 CADM2 PABPC4L TTLL5 EHD3 MGMT CPQ RIOK2 FABP4 ZNF608 CTNNA2 RPL10L RALYL ADGRL4 EDIL3 POLQ LRFN5 LCORL INO80D NFIL3 AGTPBP1 ADGRL3 PRELID2 LRRC7 SEL1L COL21A1 ADAMTS19 DPY19L2 GPD2 FTCDNL1 MTHFD1 CD109 TP63 NAALADL2 KCNV1 MB21D2 MTR FOXB1 CD8A PPM1A RPS27 EBLN1 PLOD2 ZNF521 GEN1 RPE65 CCNH NARS2 PYGL HTR1F HOMER2 ROBO2 SPAG16 NOVA1 HCRTR2 FERMT2 CFHR4 UNC5CL PDCD6IP C8orf34 RPL37A WSCD1 SATB2 FAM135B PHYHIPL CCDC54 ALG10 BMP2 CWC27 PAX6 GPHN GPR160 SLC9A9 ECT2 PDZRN3 IL16 GRIN3A SLCO6A1 CDH2 PIK3R1 FBXO33 DPP10 LDB2 CHRM3 GRXCR1 MBNL1 FGF10 TSHZ3 P2RY1 GADL1 ATP23 PCDH7 CDH6 SCN3A GDAP2 ADAMTS20 ACTG2 KCTD3 CNTN4 AR ZDHHC15 JHY CRISP2 VSIG4 ETAA1 GRAMD2B SEMA3D XAGE2 CCDC196 SAMD7 KCNIP4 SORCS1 ZNF385D SYK CPSF7 CRACDL LRP5 SULT1C3 PCSK6 SGCZ APAF1 ZSWIM2 NCALD RGS18 CPEB2 SPTLC2
Column: supp_055830.115_Supplemental_Table_S2.xls-Annotated_2-fold_islands_csv-gene_symbol
Caption: Supplemental Material

Paper: PMC4911922
